Paper: PMC8898985 (part 9 of 12)
Source: Rummagene, which extracts columns of genes from supplementary tables. Genes are given as human symbols even where the study used another organism, and not in the table's order.

Column: NIHMS1734801-supplement-1734801_Supp_table.xlsx-5C-PERIC
Caption: at WiCell confirmed normal karyotype of all donor lines. Donor meta-data are included in **Supplementary Table 1A**
Genes (774): A2M AAMDC ABCA1 ABCA9 ABCC9 ABHD17A ABHD2 ACOT9 ACTA2 ACTN1 ADA ADAM12 ADAM9 ADAMTS1 ADAMTS18 ADAMTS4 ADAP2 ADCY4 ADGRA2 ADGRD1 ADGRF5 ADORA2B AFAP1L2 AGRN AKAP12 ALDH9A1 ALX4 AMOTL1 ANGPT2 ANGPTL4 ANKRD37 ANKRD44 ANPEP ANTXR1 ANXA2 ANXA4 ANXA5 ANXA6 AP2S1 APOBEC3C APOE APOL6 APOLD1 ARAP3 ARHGAP1 ARHGAP15 ARHGAP24 ARHGAP26 ARHGAP29 ARHGAP42 ARHGAP6 ARHGDIB ARHGEF12 ARHGEF17 ARHGEF4 ARHGEF6 ARID5B ARRDC2 ASAH1 ASB9 ATF3 ATP1A2 ATP1B2 ATP1B3 ATP8B1 AVPR1A AXIN2 AXL B2M B4GALT3 BCAP29 BCHE BCL3 BCL6 BGN BTN3A3 C11orf96 C16orf89 C1QTNF1 C1S C2CD2L C9orf153 CA2 CA4 CACNA1C CACNB4 CADM4 CALCRL CALD1 CALU CAMK2D CASP4 CAST CASTOR1 CAV2 CAVIN3 CCDC17 CCDC3 CCDC8 CCL2 CCL8 CCM2L CCN1 CCN4 CD163L1 CD164 CD19 CD248 CD4 CD44 CD63 CD81 CD9 CDC42EP2 CDC42EP5 CDH11 CDH6 CDK7 CDKN1A CEBPD CETP CFH CFHR1 CHCHD1 CHMP1B CHST2 CHSY3 CISD1 CISH CLDN7 CLEC11A CMKLR1 CMTM6 COBLL1 COL18A1 COL1A2 COL21A1 COL3A1 COL4A1 COL4A2 COL5A2 COL5A3 COL6A1 COL9A1 COLEC11 COLEC12 COX4I2 COX7A1 COXFA4L2 CPED1 CPQ CPT1A CREM CRIP1 CRISPLD2 CRTAP CSAG1 CSPG4 CSRNP1 CTDSP1 CTSK CXCL2 CYBA CYP4X1 CYSLTR1 CYSTM1 CYTH3 DAAM2 DACT1 DACT3 DBH DBNDD2 DCBLD1 DCLK3 DCN DDIT3 DENND2B DGKA DGKH DNAJB4 DNAJC15 DOCK1 DOCK6 DRAM1 DSP DUSP5 DYNLT3 EBF1 ECE1 ECH1 ECM2 EDNRA EFCAB14 EFCAB5 EFEMP2 EFHD2 EGR1 EGR2 EGR3 EHBP1L1 EHD2 ELL2 ELOVL1 EMCN EMILIN1 EML3 EMP2 ENPEP ENTPD1 EPAS1 EPB41L1 EPB41L2 EPHA2 EPHB4 EPHX1 EPS8 EPSTI1 ERF ETS1 EVA1B EVA1C F2R F2RL2 F3 FAABTP FABP4 FAM13A FAM162B FAM43B FAR2 FARP1 FBN1 FCGRT FCHSD1 FERMT2 FES FGD5 FHL5 FILIP1L FKBP1A FKBP5 FLNA FMNL3 FMO1 FN1 FNDC3B FOS FOSB FOXC1 FOXD1 FOXF2 FOXL1 FOXQ1 FOXS1 FRMD4B FRMD6 FRMD8 FRZB FSTL1 FZD1 GAB1 GABRE GADD45B GALNT18 GAS6 GBGT1 GDF15 GEM GGT1 GGT5 GGTLC2 GIMAP2 GIPC3 GJA4 GJA5 GJC1 GLA GLRX GLS GLT8D2 GMFG GNG11 GNG12 GP1BB GPC1 GPER1 GPNMB GPR21 GPR4 GPRC5C GPX8 GRK3 GRM3 GRN GSN GSTK1 GUCY1A1 GUCY1A2 GUCY1B1 HAAO HADHB HBA1 HBA2 HBB HBEGF HBG1 HBG2 HCST HES1 HES4 HEXIM1 HEY2 HEYL HIC1 HIGD1B HOPX HRC HSPA2 HSPB1 HSPB8 HTATIP2 HTR1A HTR1F HTRA3 ID3 IER2 IFI27L2 IFI35 IFI44 IFITM1 IFITM2 IFITM3 IGFBP4 IGFBP7 IL17RC IL1R1 ILK ING1 INS-IGF2 IQGAP1 IRF1 ISCA1 ISG15 ISYNA1 ITGA1 ITGA11 ITGA4 ITGA8 ITGAV ITGB1 ITGB5 ITIH5 ITM2C ITPKB ITPRIP ITPRIPL2 JAG1 JAK1 JAML JUN JUNB KANK1 KANK2 KCNE3 KCNE4 KCNJ8 KCNK3 KCNMB1 KCNMB3 KCNS3 KCP KIRREL1 KLF1 KLF3 KLF6 KLF9 KLHL15 KRT17 KRT5 L1TD1 L3HYPDH LAG3 LAMA2 LAMA4 LAMB1 LAMB2 LAMC1 LAMC3 LAPTM4A LATS2 LAYN LBH LCP2 LDLRAP1 LEPR LGALS1 LGALS3BP LHFPL6 LIMA1 LIMS1 LINGO1 LMNA LMOD3 LOXL2 LPAR6 LPP LRIG1 LRP1 LRRC17 LRRC32 LRRC55 LSMEM1 LTBR LUM LYPD3 LZTS1 M6PR MAFF MAGED2 MAGT1 MAML2 MAP1LC3A MAP2K3 MAP3K20 MAP3K5 MCAM MEF2C MEF2D MELTF MFGE8 MFRP MGLL MGP MMP11 MMP25 MOCS1 MOGAT1 MPZ MRC2 MS4A8 MSN MSRB3 MT2A MTUS1 MUSTN1 MXRA5 MYADM MYC MYH9 MYL12A MYL12B MYL9 MYLK MYO1B MYO1C MYOF MYOM2 NAALADL1 NAB1 NAGA NCK2 NCOA7 NECTIN2 NFATC4 NFE2L2 NHERF1 NHERF2 NIBAN1 NID1 NID2 NKX3-2 NODAL NOSTRIN NOTCH2 NOTCH3 NQO1 NR2F2 NR3C1 NR4A1 NR4A3 NRARP NUDT4 OAZ2 OLFML1 OLFML2A OLFML3 OPCML OSMR OSTF1 P2RY14 PABPC1 PABPC4L PAG1 PALD1 PAMR1 PAPSS2 PARP14 PARVA PCDH18 PCOLCE PDE2A PDE3A PDE4C PDE5A PDE7B PDE8A PDE8B PDGFRB PDGFRL PDLIM1 PDLIM2 PDZD2 PEAK1 PELO PER1 PFN1 PGF PGGHG PHLDA1 PHLDB3 PID1 PIEZO1 PIEZO2 PIK3CD PIP4P2 PIP5K1B PKIG PLA2G4C PLA2R1 PLAC9 PLAT PLAUR PLCE1 PLCL1 PLEKHG2 PLEKHH2 PLOD1 PLS3 PLSCR1 PLSCR4 PLTP PLVAP PLXDC1 PMEPA1 PMP22 PNRC1 POLD4 POMP PPARGC1B PPFIBP1 PPIB PPIC PPP1R12A PPP1R14A PRDX4 PRELP PRKAR1A PRKCB PRKCD PRKG1 PRMT8 PRR16 PRX PTEN PTGDR2 PTGR1 PTGS2 PTH1R PTN PTPRG PTPRK PTPRM PXDC1 PXDN PXK PZP RAB13 RAPGEF3 RAPGEF4 RAPGEF5 RARG RASGRP2 RASL12 RBMS1 RBMS2 RBMS3 RBPMS RCAN1 RCSD1 REEP3 RERGL RFTN1 RFXANK RGL1 RGS16 RGS5 RHBDL2 RHOC RHOJ RNF135 RNF213 ROBO3 RRAD RRAS RSU1 RUNX1 RUNX3 S1PR3 SASH1 SCAMP2 SCN4B SCPEP1 SDCBP SEMA5A SEPTIN11 SEPTIN4 SEPTIN6 SEPTIN7 SEPTIN8 SERF1A SERINC3 SERINC5 SERPINB6 SERPING1 SERPINH1 SERTAD1 SGCE SH2B3 SH2D3C SH3KBP1 SH3PXD2A SHC1 SHISA3 SIDT1 SIK1 SLC12A2 SLC12A7 SLC16A12 SLC25A5 SLC2A14 SLC2A2 SLC2A3 SLC35A1 SLC38A11 SLC38A2 SLC4A1 SLC66A3 SLC6A1 SLC6A12 SLC8A1 SLC9A1 SLCO1C1 SMAGP SMTN SNAI2 SNAP23 SNRK SNX18 SOCS3 SORBS1 SPARC SPARCL1 SPATS2L SPECC1 SPON2 SPRED1 SPRY1 SPRY4 SPTBN1 SRPX SSR3 ST3GAL5 STARD13 STARD8 STAT3 STAT4 STAT6 STEAP1B STING1 STOM STOML3 SUCLG2 SULT1E1 SVEP1 SVIL SYCP2 SYNM SYNPO SYPL1 SYTL2 SYTL4 TACC1 TAGLN TAGLN2 TAPBPL TBC1D2B TBX15 TBX18 TBX2 TBXA2R TCIRG1 TEAD4 TENT5A TES TESC TFPI TGFB1 TGFB3 TGFBI TGFBR2 THY1 TIMP1 TIMP2 TJP1 TLE1 TLN1 TMBIM1 TMC4 TMEM35B TMEM74B TMOD3 TNFAIP1 TNFAIP3 TNFAIP6 TNFRSF1A TNFRSF21 TNN TNS1 TNS2 TNS3 TPM2 TPM4 TRIM22 TRIM38 TRPC6 TRPV2 TSC22D3 TSC22D4 TSPAN12 TSPAN7 TTYH2 TUBB6 TULP2 TWIST1 TXNIP UACA UBA7 UBASH3B UGP2 UNC5B VAMP3 VAMP5 VAMP8 VCL VSIG2 VSTM4 WASF2 WDFY4 WDR1 WIPI1 WWTR1 YBX3 ZBTB2 ZBTB38 ZBTB46 ZC3HAV1 ZEB1 ZFP36 ZFP36L1 ZIC1 ZIC2 ZIC4 ZNF716 ZYX

Column: NIHMS1734801-supplement-1734801_Supp_table.xlsx-5C-PROGBP
Caption: at WiCell confirmed normal karyotype of all donor lines. Donor meta-data are included in **Supplementary Table 1A**
Genes (291): AAMDC ACTL6A AJUBA ANLN ANP32E ANTXR1 ARHGAP11A ARHGEF26 ARL4A ASB2 ASCL1 ASPM ATAD2 AURKA AURKB BCAT1 BDH2 BIRC5 BOC BRCA1 BRCA2 BUB1 BUB1B C21orf58 CCDC34 CCN1 CCN2 CCNA2 CCNB1 CCNB2 CCND1 CDC25C CDCA3 CDCA5 CDCA8 CDHR1 CDK1 CDK2 CDKN3 CELSR2 CEMIP2 CENPE CENPF CENPK CENPN CENPQ CENPU CENPW CHEK1 CIP2A CKAP2 CKAP2L CKS1B CKS2 CLSPN CNPY1 COL2A1 CPSF3 CRB2 CROT CRYM CRYZ CTNNAL1 DBF4 DEPDC1 DEPDC1B DHFR DIS3L2 DLGAP5 DMBX1 DMRTA2 DNAJC9 DSC2 DSG2 DSN1 DTX4 ECT2 EEF1D ENOSF1 EPHB2 ESCO2 FANCB FANCI FAT2 FAT3 FBLN2 FBXO5 FGFR3 FNDC3B FOXA2 FOXM1 FZD1 FZD2 GBX2 GINS1 GINS2 GMNN GNG5 GPSM2 GSTP1 GTSE1 GULP1 H2AX H2AZ1 H2BC9 H3C2 H3C3 H4C12 H4C9 HAT1 HELLS HES1 HES5 HJURP HK2 HMGA1 HMGA2 HMGB2 HMGN2 HMMR IGDCC3 IGF2BP1 IGFBP2 ILDR2 IRX2 IRX3 ITGB3BP ITGB8 JAM2 KCNQ2 KIF11 KIF14 KIF15 KIF18A KIF22 KIF23 KIF2A KIF2B KIF2C KIF4A KIRREL2 KNL1 KNSTRN LAMA1 LBR LGR5 LHFPL6 LIMCH1 LITAF LMNB1 LMNB2 LRP2 LRRN1 MAD2L1 MAT2B MCM5 MCM6 MCM7 MDK MELK MID1 MIS18BP1 MKI67 MND1 MSI1 MTTP MXRA8 MYBL2 MYLK NAXE NCAPD2 NCAPG NCAPG2 NCAPH NEK2 NELL2 NEMP2 NES NOTCH1 NPTX2 NRARP NUF2 NUSAP1 OTX2 PAICS PAPPA PARPBP PBK PCDH8 PCNA PDE1A PDPN PDZRN3 PHGDH PIEZO2 PIF1 PIMREG PLIN3 PLK1 PLP1 PLSCR1 PMAIP1 POU3F1 POU3F2 PRC1 PRR11 PRTG PTTG1 PTX3 RACGAP1 RAD51AP1 RCOR2 RFC3 RFC4 RFTN2 RFX4 RIDA RNASEH2A RNF13 RPA3 RPL18 RPL23A RPS14 RPS19 RRM2 RTKN2 RUMY1 SACK1D SALL1 SALL4 SAPCD2 SCUBE1 SFRP1 SFRP2 SGO1 SGO2 SHISA2 SHISA3 SHROOM3 SKA3 SLC39A4 SLC6A8 SMC4 SNRPF SOX1 SOX2 SOX9 SP5 SPAG5 SPC25 SPDL1 SRF STK17B STON1 STON1-GTF2A1L SYT2 TACC3 TDP1 TET1 TGIF2 TIMELESS TK1 TMEM97 TMPO TMSB15A TOP2A TPX2 TRIM59 TROAP TTK TYMS UBE2C UBE2T UHRF1 VEPH1 VIM VIT WEE1 WNT5A WNT7A XRCC3 YAP1 ZC3H12C ZFP36L1 ZFP36L2 ZGRF1 ZNF395 ZNF519 ZNF738 ZNF878 ZWINT

Column: NIHMS1734801-supplement-1734801_Supp_table.xlsx-5C-PROGFPL
Caption: at WiCell confirmed normal karyotype of all donor lines. Donor meta-data are included in **Supplementary Table 1A**
Genes (316): AASS ACVR2B ADAMTS6 AJUBA AK4 ANLN AP5M1 ARHGEF26 ARL4A ARX ASPM ATAD2 ATAD5 AURKA AURKB B3GNT5 BARD1 BDH2 BIRC5 BMP7 BRCA1 BRCA2 BUB1 BUB1B C21orf58 C22orf15 CALML4 CAP2 CCDC8 CCN1 CCN2 CCNA2 CCNB1 CCNB2 CCND1 CDC25A CDC25C CDCA3 CDCA5 CDCA8 CDH2 CDK1 CDK2 CDK6 CDKN3 CELSR1 CEMIP2 CENPE CENPF CENPN CENPU CENPV CENPW CEP152 CHAF1A CHEK1 CHRDL1 CKAP2 CKAP2L CKS1B CLSPN CNN2 CNPY1 CNTN4 CNTN6 COL2A1 CRB2 CRYZ CTNNAL1 CYYR1 DBF4 DDC DEK DENND11 DEPDC1 DEPDC1B DHFR DIPK2A DIS3L2 DLGAP5 DMRTA2 DOK1 DSC2 DSG2 ECT2 EEF1D EFNA5 EFS ELOVL2 EN2 ENKUR EPHB2 ESCO2 EZH2 FANCB FANCI FBLN1 FBN1 FBXL7 FBXO5 FNDC3B FOXA1 FOXA2 FOXM1 FREM1 FREM2 FZD1 FZD2 FZD3 GASK1B GBX2 GINS1 GINS2 GMNN GNG5 GPC4 GPRC5C GPSM2 GPX8 GTSE1 GULP1 H2AX H2BC9 H3C2 H3C3 H4C11 H4C6 HELLS HES1 HJURP HK2 HMGA1 HMGA2 HMGB2 HMGN2 HMMR IGDCC3 IGF2BP1 IGF2BP3 IGFBP2 ITGB3BP JAM2 JAM3 JPT2 KCNQ2 KIF11 KIF14 KIF15 KIF18A KIF22 KIF23 KIF2A KIF2C KIF4A KLHDC8B KNL1 KNSTRN LGI1 LIPG LMNB1 LMNB2 LMX1A LMX1B LOXL4 LRATD2 LRP2 LSM4 LTBP1 MACROH2A2 MAD2L1 MASTL MAT2B MCM2 MCM3 MCM6 MCM7 MDK MELK MEST MID1 MIS18BP1 MKI67 MMRN1 MND1 MSI1 MT1X MYBL2 NAXE NCAPD2 NCAPG NCAPH NECTIN3 NEK2 NELL2 NES NKD1 NPY NRCAM NUDT4 NUF2 NUSAP1 OTX2 PARPBP PBK PDGFC PDZRN3 PHGDH PIF1 PIMREG PIP5K1B PLEKHA5 PLK1 PLOD2 PMAIP1 POU3F1 PRC1 PROM1 PRR11 PRTG PSRC1 PTGR1 PTPRK PTPRO PTTG1 PTX3 RAD51AP1 RAI14 RANBP1 RBM24 RCN1 RCOR2 REST RFC3 RFX4 RNASEH2A RPA3 RPL23A RPS14 RPS19 RRM2 RTKN2 RUMY1 SACK1D SALL1 SALL4 SDC1 SDC2 SFRP2 SFXN2 SGO1 SGO2 SHROOM3 SIVA1 SKA3 SLC39A8 SLF1 SLIT2 SMAD6 SMC2 SMC4 SNRPB SOX2 SOX21 SPAG5 SPC25 SPDL1 SRF STK17B STON1 SYT2 TACC3 TCF12 TCF3 TENM4 TET1 TFF3 TIMELESS TK1 TMEM123 TMEM132C TMEM47 TMPO TMSB15A TOP2A TOX3 TPBG TPX2 TRABD2B TRIM59 TROAP TSPAN11 TSPAN18 TSPAN19 TTK TWIST1 TXLNB TYMS UBE2C UBE2T UHRF1 VEPH1 VIM VIT VRK1 VSTM2L WEE1 WNT1 WNT5A WNT7A YAP1 ZEB2 ZFHX3 ZFP36L1 ZFP36L2 ZMAT4 ZWINT

Column: NIHMS1734801-supplement-1734801_Supp_table.xlsx-5C-PROGFPM
Caption: at WiCell confirmed normal karyotype of all donor lines. Donor meta-data are included in **Supplementary Table 1A**
Genes (339): ACTL6A ADAMTS5 ADAMTS6 AJUBA AK4 ALDH6A1 ANLN ANP32E ANTXR1 AP5M1 ARHGAP11A ARHGEF26 ARL4A ARX ASPM ATAD2 AURKA AURKB BIRC5 BMP4 BMP7 BRCA1 BRCA2 BUB1 BUB1B C21orf58 C22orf15 C6orf118 CAP2 CCDC34 CCDC8 CCN1 CCNA2 CCNB1 CCNB2 CCND1 CDC25A CDC25B CDC25C CDCA3 CDCA5 CDCA8 CDK1 CDKN3 CEBPA CEMIP2 CENPE CENPF CENPK CENPN CENPQ CENPU CENPW CEP152 CHAF1A CHEK1 CHRDL1 CHST9 CIP2A CKAP2 CKAP2L CKS1B CKS2 CLSPN CNN2 CNPY1 CNTN6 COL2A1 CPSF3 CRB2 CRNKL1 CRYZ CSRP2 CTNNAL1 CTNNBL1 DBF4 DCC DDC DEK DEPDC1 DEPDC1B DHFR DIPK2A DIS3L2 DLGAP5 DMRTA2 DSC2 DSG2 DSN1 ECT2 EEF1D EFS EN2 EPHB2 EPHB4 ERF ESCO2 EXOSC8 FANCB FANCI FBLN1 FLRT2 FNDC1 FOXA1 FOXA2 FOXM1 FREM1 FREM2 GALNT7 GAS2 GASK1B GBX2 GINS1 GINS2 GMNN GNG5 GPRC5C GPX8 GSTP1 GTF2H2 GTSE1 GULP1 H2AC25 H2AZ1 H2BC11 H2BC9 H3C2 H3C3 H3C7 H4C11 H4C12 H4C6 H4C9 HADH HELLS HES1 HILPDA HJURP HK2 HMGA1 HMGA2 HMGB1 HMGB2 HMGB3 HMGN2 HMGN5 HMMR HSH2D HUNK IGDCC3 IGDCC4 IGF2BP1 IGFBP2 IMMP1L INPPL1 IRS1 ITGB3BP JAM2 KCNQ2 KIF11 KIF14 KIF15 KIF18A KIF22 KIF23 KIF2A KIF2B KIF2C KIF4A KLHDC8B KNL1 KNSTRN KPNA2 KRT19 LDHA LGI1 LGR5 LIX1 LMNB1 LMX1A LMX1B LOXL2 LRATD2 LRP2 LTBP1 MAD2L1 MAGOHB MAGT1 MAP3K20 MARCO MAT2B MBD4 MBNL2 MCM2 MDK MELK MEST MID1 MIS18BP1 MKI67 MLLT3 MMP2 MND1 MRPL22 MRPS15 MSI1 MT1X N4BP3 NAP1L1 NCAPD2 NCAPG NCAPG2 NCAPH NEK2 NES NPM1 NPY NR2F6 NUF2 NUSAP1 NXPH2 OTX2 PAICS PARPBP PBK PDGFC PDPN PGGHG PHGDH PIEZO2 PIF1 PIH1D1 PIMREG PKIB PLEKHA5 PLIN2 PLIN3 PLK1 PMAIP1 POU3F1 PRC1 PRDX2 PROM1 PRR11 PRTG PTGR1 PTPRO PTTG1 PTX3 RACGAP1 RAD51AP1 RAN RBM24 RBMX RCN1 RCOR2 REST RFC4 RFX4 RNASEH2A RNF175 RPA3 RPL18 RPL23A RPL26 RPL36A-HNRNPH2 RPS14 RPS19 RPS3 RRM2 RTKN2 RUMY1 SACK1D SALL1 SALL4 SDC1 SDC2 SEPTIN1 SFRP2 SFXN2 SGO1 SGO2 SHROOM3 SIVA1 SKA3 SLC4A1 SLC6A8 SLF1 SMC2 SMC4 SNRPC SNRPF SOX2 SOX21 SPAG5 SPC25 SPDL1 SRF STMN1 STON1 SVIP SYNE2 SYT4 TACC3 TBL1X TCF12 TDP1 TEAD2 TENM4 TFF3 TMEM123 TMEM132C TMPO TMSB15A TOP2A TOX3 TPBG TPX2 TRIM59 TROAP TTK TWIST1 TXLNB TYMS UBE2C UBE2S UBE2T UCP2 UHRF1 VIM VRK1 VWCE WEE1 WNT1 WNT5A YAP1 ZFP36L1 ZMAT4 ZWINT

Column: NIHMS1734801-supplement-1734801_Supp_table.xlsx-5C-PROGM
Caption: at WiCell confirmed normal karyotype of all donor lines. Donor meta-data are included in **Supplementary Table 1A**
Genes (298): ABCA8 ACTL6A ACVR1 ADGRV1 ADSS2 AGO1 AJUBA ALCAM ANXA5 APOA1 AQP4 ARAP2 ARHGAP24 ARHGEF26 ARHGEF28 ARL4A ARMC3 ARSJ ARX AURKB BDH2 BIRC5 BMP1 BMP4 BMP7 BRCA1 BUB1 BUB1B C1orf226 C6orf118 CAP2 CCDC8 CCN1 CCN2 CCNB2 CCND1 CD47 CDC25A CDCA3 CDCA5 CDCA8 CDK1 CDKN3 CDO1 CDON CELSR1 CEMIP2 CENPE CENPF CENPQ CENPU CENPW CEP152 CERKL CFAP126 CFAP144 CFAP210 CFAP44 CHEK1 CHRDL1 CIBAR2 CIMAP3 CKAP2L CKS1B CLXN CMTM8 CNPY1 CNTN4 CNTN6 COL27A1 COL2A1 CORIN CRB2 CRISPLD1 CRYZ CTHRC1 CYTL1 CYYR1 DCC DDC DDIT4 DEPDC1B DIPK2A DMRTA2 DNAH7 DSC2 DSG2 DYNLT5 EFCC1 EFEMP2 EFNA5 EN2 ENO1 ENPP2 ERF FAM13A FANCI FAT1 FAT3 FNDC1 FNDC3B FOXA1 FOXA2 FOXJ1 FOXM1 FOXP2 FREM2 FRMD3 FZD1 FZD2 GASK1B GBX2 GDPD2 GINS2 GNG5 GPD1L GRM8 GTF2F2 GTSE1 GULP1 H2BC9 H3C2 H4C12 HEATR5A HES1 HILPDA HJURP HK2 HMGA1 HMGA2 HMGB2 HMMR HYDIN IFT88 IGDCC3 IGF2BP1 IGFBP2 IQGAP2 IRS1 ITGA6 ITGB3BP ITGB8 JADE1 JAM2 JAM3 KCNG1 KCNMA1 KIF11 KIF15 KIF2A KITLG KLHDC8B KLHL32 L3HYPDH LGI1 LIPG LMX1A LMX1B LRP2 MAD2L1 MAGOH MAGT1 MAML2 MAP6 MCM2 MCM3 MCM5 MDK MELK MEST MID1 MLF1 MMP11 MMP2 MMRN1 MND1 MNS1 MSI1 NCAPG NCAPG2 NCAPH NECTIN3 NEK11 NES NOX4 NPY NRCAM NUF2 NUSAP1 NXPH1 OTX2 P4HA1 PAM PBK PBXIP1 PDE11A PDE3A PDGFC PDLIM5 PDZRN3 PHGDH PLCL1 PLEKHA5 PLK1 PLOD2 PLP1 PLTP PLXDC2 PON2 PPIL6 PPP1R3C PRADC1 PRC1 PROM1 PTGR1 PTPRO PTX3 RAB13 RAI14 RALGPS2 RBM24 RBMS1 RBP1 RCN1 RCOR2 RERG RFC3 RFX4 RIPPLY3 RNASEH2A RPA3 RPGR RPL18 RPL23A RPS14 RPS19 RSPH4A RSPH9 RSPO3 SALL1 SALL4 SCN7A SDC2 SDC4 SERPINF1 SERTM1 SFRP2 SH3RF1 SHROOM3 SKA3 SLC39A8 SLC7A11 SLF1 SLIT2 SOX2 SP5 SPAG17 SPAG6 SPC25 SRF STAR STON1 SULF1 SYT2 TACC3 TBL1X TCIM TFF3 TMEM132C TMEM47 TMEM98 TMSB15A TOP2A TOX TOX3 TPBG TRABD2B TRAM2 TRIM59 TROAP TSPAN11 TTK TTR TWIST1 TXLNB TYMS UCP2 UHRF1 VIM VSTM2L WEE1 WNT1 WNT5A YAP1 ZFP36L1 ZFP36L2 ZMAT4 ZNF497

Column: NIHMS1734801-supplement-1734801_Supp_table.xlsx-5C-RGL1
Caption: at WiCell confirmed normal karyotype of all donor lines. Donor meta-data are included in **Supplementary Table 1A**
Genes (353): AASS ACSS1 ADAMTS6 ADGRV1 AFF1 AHNAK ANTXR1 APCDD1 AQP4 ARHGAP5 ARHGEF26 ARMC3 ARX ASIC3 ATP2B2 ATXN1 B3GLCT B3GNT5 BCAN BCO2 BLVRB BMP6 BMP7 BRCA1 C1orf226 C6orf118 C8orf34 CADM3 CAP2 CBLN4 CCDC146 CCDC17 CCDC181 CCDC39 CCN1 CCN2 CD44 CDC25C CDK6 CDO1 CDON CELSR1 CEMIP2 CEP126 CFAP126 CFAP144 CFAP210 CFAP299 CFAP44 CFAP45 CFAP77 CFAP90 CHST3 CIMAP3 CLU CLXN COL18A1 COL21A1 COL23A1 COL4A5 CPNE2 CRB2 CREB5 CROT CRYAB CRYL1 CSPG5 CSPP1 CTDSP1 CXCL2 DACH1 DCDC1 DCN DDAH1 DENND2B DEPTOR DIPK2A DMRTA2 DNAAF1 DNAH6 DNAH7 DNAJB4 DOK5 DRC11 DRC9 DSG2 DTX4 DYNLT5 ECEL1 ECHDC2 EEPD1 EFHC2 EFHD2 ELN ELOVL1 ENKUR EPCIP EPHB4 ERBB4 ERF ERMN EVI5 FABP7 FAM216B FAT1 FAT2 FAT3 FGFR3 FJX1 FLNC FLVCR2 FNDC1 FOXA1 FOXA2 FOXJ1 FOXM1 FOXP2 FREM2 FRMD3 FRMPD2 FRZB FSTL5 FZD1 FZD6 GABPB2 GASK1B GCA GDPD2 GLIS3 GNG12 GPC4 GPM6B GPRC5C GRIK1 GULP1 HBA1 HBA2 HBG1 HBG2 HEATR5A HEPACAM HES1 HES5 HEY1 HK2 HYDIN ID3 ID4 IFI6 IGDCC3 IGDCC4 IGFBP2 IGFBP5 IGSF1 IL18 IL33 ILDR2 INHBB INTU IRS1 ITGB8 ITPKB ITPRID2 JAM2 KCNG1 KCNN3 KIAA1549L KLF15 KLHDC8A KLHDC8B LAMB2 LGI1 LHFPL6 LHX3 LIPG LMCD1 LMX1A LRATD2 LRP2BP LRP8 LRRC17 LRRC37A3 LRRIQ1 LRRN2 LRRTM3 LTBP1 LYPD1 MAML2 MED12L MGST1 MLF1 MNS1 MOK MORN2 MORN5 MPPED2 MSI1 MSX1 NACC2 NCKAP5 NDNF NEBL NEK11 NES NFATC2 NFIA NFIB NINJ1 NKAIN4 NKD1 NOTCH1 NOTCH2 NPNT NPR3 NPTX2 NRBP2 NTS NUAK2 NUDT4 NXPH1 ODAD3 OPHN1 OTX2 PALS1 PARD3B PBXIP1 PDE11A PDE1A PDE3A PDGFC PDLIM3 PDLIM5 PDPN PEA15 PIK3IP1 PLEKHA5 PLIN3 PLOD2 PLP1 PLSCR4 PLTP PMP22 PON2 PPIL6 PREX1 PRTG PSAT1 PSD3 PTK2B PTPRO PXDC1 QKI RAB2A RAI14 RCN1 REST RFTN2 RFX4 RGMA RGS4 RHOJ RIDA RNF182 ROPN1L RPGR RSPH1 RSPH9 RSPO2 RTKN2 S1PR1 SAMD13 SCD SCN1A SERTAD4 SERTM1 SHISAL1 SHROOM3 SLC16A9 SLC19A2 SLC25A18 SLIT1 SLIT2 SMYD3 SNTG1 SOX2 SOX21 SOX5 SOX6 SOX9 SPAG1 SPAG17 SPAG6 SPEF1 SPMIP6 STOM STON1 STON2 SULF2 TACR1 TAGLN2 TBC1D32 TCF12 TEKT1 TENM3 TENM4 TES TF TFF3 TGIF2 TMEM123 TMEM132C TMEM218 TMEM231 TMEM47 TMPRSS5 TNFRSF11B TPBG TRABD2A TRAM2 TRIM59 TRIM9 TSC22D4 TSHR TSPAN11 TSPAN18 TTC29 TTK TTYH1 TWIST1 VEPH1 VIM VIT VSTM4 VWA3A WEE1 WFS1 WLS WNT1 WNT5A WNT7B WNT8B WSCD1 XPO4 YAP1 YBX3 ZBBX ZBTB2 ZC3H12C ZFP36L1 ZFP36L2 ZGLP1 ZNF474 ZNF682

Column: NIHMS1734801-supplement-1734801_Supp_table.xlsx-5C-RGL2A
Caption: at WiCell confirmed normal karyotype of all donor lines. Donor meta-data are included in **Supplementary Table 1A**
Genes (580): AASS ABAT ABCA5 ABHD2 ACSS1 ACTRT3 ADAM33 ADCYAP1R1 ADGRB2 ADGRB3 ADGRG1 ADIRF AFF2 AHNAK AIF1L AK4 AKAP6 ALDH6A1 ALDH9A1 ALDOC ANOS1 ANTXR1 ANXA5 ANXA6 APC AQP4 ARAP2 ARHGEF1 ARHGEF26 ARHGEF4 ARHGEF6 ARMC3 ARVCF ASTN1 ATP13A4 ATP1A2 ATP1B2 ATP2B2 ATP2B4 ATXN1 B3GAT1 B3GNT2 BCAN BCAP29 BCHE BDH2 BMP7 BOC C12orf75 C12orf76 C1orf21 C2orf72 C6orf118 C8orf34 C8orf48 CA12 CACNB2 CADM4 CAP2 CAST CCDC146 CCDC17 CCDC175 CCDC39 CCL2 CCN1 CCN2 CD44 CD81 CDC42EP4 CDH13 CDHR1 CELSR1 CEP126 CETN2 CFAP107 CFAP126 CFAP144 CFAP210 CFAP299 CFAP44 CFAP45 CFAP47 CFAP52 CFAP73 CFAP77 CFAP90 CHST3 CHST6 CHST9 CIBAR2 CIMAP3 CLCN3 CLU CLXN CMTM5 CNMD CNN2 COL11A1 COL27A1 COL4A5 COL8A1 COLQ COMT CPNE2 CPNE5 CPXM2 CRB1 CRB2 CREB5 CRISPLD1 CRYAB CRYM CSGALNACT1 CSMD3 CSPG5 CST3 CTNND2 CXCL2 CXCR4 CYP26B1 CYP2F1 DAG1 DBX2 DCDC1 DCLK1 DCLK2 DDAH1 DENND2B DHCR7 DHX32 DIO3 DKK3 DLEC1 DNAAF1 DNAAF3 DNAH6 DNAH7 DNAI2 DNAJB1 DNAJB13 DNAJB4 DNALI1 DOK5 DPP6 DRC11 DRC9 DTNA DTX4 DYNLT5 EDNRB EEPD1 EFEMP1 EFEMP2 EFHC2 EGFR EGR1 EGR2 ELN ELOVL2 EMP1 ENHO ENKUR ENPP2 EPB41L4B EPHA3 EPHB1 ERF ERMARD ETFRF1 EVI5 EZR F3 FABP5 FABP7 FADS2 FAM181B FAM216B FAM3C FAT1 FAT2 FAT3 FGF1 FGFBP3 FGFR3 FHL1 FLNC FLRT3 FNDC3B FOS FOSB FOXJ1 FRMPD2 FSTL5 FUT9 FZD2 GABBR2 GALC GAREM2 GASK1B GATM GCA GDPD2 GFAP GJA1 GLIS3 GLUD1 GNG12 GNG7 GOLM1 GPC1 GPC4 GPM6A GPM6B GPR137B GPR155 GPRC5B GRIA1 GRID2 GRM3 GULP1 H1-2 H2AC6 H2BC12 HAPLN3 HAS2 HBA1 HBA2 HBG1 HBG2 HDAC4 HEATR5A HEPACAM HEPN1 HES1 HES4 HES5 HMGCS1 HSDL2 HSPA6 HSPB1 HSPB8 HTRA1 HYDIN ICA1L ID4 IER2 IFI27L2 IFI44L IGDCC3 IGFBP2 IGSF5 IL5RA ILDR2 INHBB INPPL1 INSIG1 INTU IQGAP2 IRX1 IRX2 IRX4 ITGAV ITGB5 ITGB8 ITM2C ITPR2 JAG1 JUN KAT2B KBTBD11 KCNE5 KCNIP1 KCNJ1 KCNK1 KCNMB1 KCNN3 KCNQ2 KCTD12 KCTD21 KIF1A KIF9 KIRREL3 KLF15 KLHDC8A KLHL25 KLHL32 KRT14 KRT17 KRT5 LAMA4 LAMB2 LDLRAD4 LFNG LGALS3BP LIFR LIMCH1 LIPA LIPG LITAF LIX1 LIX1L LLGL1 LMCD1 LPAR4 LPCAT1 LPIN2 LRATD2 LRIG1 LRP1 LRP2 LRRC17 LRRC4C LRRIQ1 LRRK2 LRRN2 LRRN3 LTA4H LTBP1 LYPD1 LZTFL1 MAGT1 MAMDC2 MAML2 MASP1 MCC MCL1 MCTP1 METRN MFAP4 MFGE8 MFRP MGST1 MKX MLC1 MLF1 MMD2 MNS1 MOK MORN2 MORN5 MPC1 MPDZ MRC2 MSMO1 MT3 MTTP MXRA8 MYORG NACC2 NADK2 NBEA NCAM2 NCAN NCKAP5 NDNF NDP NDRG2 NEK11 NEK6 NELL2 NFIA NFIB NFIX NHERF1 NKAIN4 NLGN1 NLGN3 NLGN4X NLGN4Y NME5 NMNAT2 NOTCH1 NOTCH2 NPAS3 NPC2 NRARP NRK NRXN1 NSMF NTRK2 NTRK3 OAT OBSL1 ODAD1 OPHN1 OR11H2 OSBPL6 P3H4 P4HA1 PACRG PAG1 PALLD PALS1 PARD3B PBXIP1 PCDH1 PCDH7 PCDHGB4 PCSK6 PDE1A PDE1C PDLIM3 PDLIM5 PDPN PDZRN3 PEA15 PER1 PHGDH PHLPP1 PHYHIPL PI15 PI16 PLCD3 PLIN3 PLP1 PLPP3 PLTP PLXNB1 PMP2 PMP22 PON2 PPIL6 PPP2R2B PPT1 PRCP PRDM8 PREX1 PRKAA2 PRKCA PSAP PSAT1 PTCH1 PTK2B PTPRZ1 PXDC1 QKI RAB27A RAB6B RAB9A RANBP3L RASSF2 RASSF4 REST RFTN2 RFX4 RGMA RGS2 RIDA RIPOR2 ROBO3 ROPN1L RPGR RPS27L RRAGD RSPH1 RSPH4A S1PR1 SALL1 SALL2 SCAMP2 SCD SCG3 SCHIP1 SCN1A SCN4B SCRG1 SEC11C SEL1L3 SELENOP SEMA5B SEMA6A SERPINE2 SERPINH1 SESN3 SEZ6L SFRP1 SFRP2 SFRP4 SH3PXD2B SHISA3 SLC11A2 SLC13A5 SLC15A2 SLC16A9 SLC1A2 SLC1A3 SLC1A4 SLC25A18 SLC39A12 SLC4A4 SLC6A9 SLC7A11 SLIT1 SLITRK2 SMOC1 SMYD3 SNCAIP SNX31 SORBS1 SORCS2 SOX1 SOX2 SOX21 SOX6 SOX8 SOX9 SPAG1 SPAG16 SPAG17 SPARCL1 SPATA6 SPECC1 SPEF1 SPMIP6 SPRED1 SPRY1 SPRY2 SRGAP3 STK33 STOM STON2 SYPL1 TAFA5 TAGLN2 TC2N TCF4 TCIM TEKT1 TF TGIF2 THOC2 THSD4 TIMP3 TIMP4 TLE2 TMED5 TMEM18 TMEM221 TMEM231 TMEM232 TMEM47 TMEM98 TMEM9B TMT1A TNC TNFRSF11B TOM1L2 TPPP TRAM2 TRIL TSC22D4 TSPAN18 TSPAN6 TSPAN7 TTC29 TTYH1 TTYH3 TUBB2B UBL3 UBXN1 VCAM1 VEPH1 VIM VSTM2L VWA3A WDR38 WIPF2 WLS WNT7A WSCD1 WWC1 XYLT1 YBX3 ZBBX ZFP36L1 ZFP36L2 ZMAT1 ZNF474 ZNF497

Column: NIHMS1734801-supplement-1734801_Supp_table.xlsx-5C-RGL2B
Caption: at WiCell confirmed normal karyotype of all donor lines. Donor meta-data are included in **Supplementary Table 1A**
Genes (429): AAMDC ABAT ACBD7 ACSL6 ACSS1 ADAMTS6 ADCYAP1R1 ADGRB2 ADGRB3 ADGRG1 AFF2 AHNAK AIF1L AK4 AKAP7 ALDH6A1 ANOS1 AQP4 ARAP2 ARHGEF26 ARHGEF4 ARHGEF6 ASCL1 ASIC3 ATP13A4 ATP1A2 ATP1B1 ATP1B2 ATP2B2 ATP2B4 AURKB BARD1 BCAN BCAP29 BCL6 BCLAF3 BIRC5 BOC BRCA1 BTN3A3 BUB1B C17orf67 C21orf58 C2orf72 C6orf118 C8orf34 CA12 CABIN1 CCDC144A CCDC146 CCDC17 CCDC8 CCN1 CDC25C CDCA8 CDH13 CDK1 CENPE CENPN CEP126 CFAP210 CFAP44 CHD5 CHST3 CIMAP3 CITED1 CMTM4 CMTM5 CNMD COL11A1 COL27A1 COL4A5 COLQ CPNE2 CRB2 CREB5 CRYAB CSGALNACT1 CSMD2 CSMD3 CSPG5 CSPP1 CST3 CTDSP1 CTNND2 CYP26B1 DBI DBX2 DCLK2 DDAH1 DENND2B DEPDC1 DNAAF1 DNAH6 DNAH7 DNAJB1 DPF3 DPP6 DRC11 DSC3 DSEL DTX4 EDNRB EEPD1 EFHC2 EFHD2 EGFR EGR1 EGR2 ELN ELOVL2 ENHO ENPP2 EPB41L4B EPHA3 ERF ESCO2 ETV1 F3 FABP5 FAM181B FANCI FASN FAT1 FAT2 FAT3 FGF1 FGFBP3 FGFR3 FHL1 FOS FOXJ1 FZD2 GAB1 GABBR2 GABRG1 GAREM2 GATM GBX2 GDPD2 GFAP GINS1 GJA1 GLIS3 GNG12 GNG7 GOLGA8A GPC1 GPC4 GPM6B GPR137B GPX8 GRIA1 GRID2 GRM3 H2AX HAS2 HBA1 HBA2 HBB HBG1 HBG2 HDAC4 HEATR5A HEPACAM HEPN1 HES1 HES5 HEY2 HS6ST2 HSDL2 HSPA6 HSPB1 HYDIN ID4 IFI27L2 IFI44 IFI44L IFI6 IGFBP2 IGSF9B ILDR2 INHBB INKA2 INPPL1 IQGAP2 IRX1 IRX2 IRX4 ITGA6 ITGB5 ITGB8 ITPKB ITPR2 JAM2 JUN KANK1 KCNE5 KCNJ1 KCNN3 KCNQ2 KIF11 KIF14 KIF15 KIF1A KIF23 KIF2C KIRREL3 KLF15 KLF9 KRT14 KRT17 KRT5 LAMA5 LFNG LIFR LIMCH1 LIPG LITAF LIX1 LRATD2 LRIG1 LRP1 LRP2 LRRC17 LRRC37A3 LRRC4 LRRC4C LRRN1 LTBP1 LUZP2 LYPD1 MAML2 MASP1 MCC METRN MFGE8 MGST1 MKI67 MLC1 MMD2 MNS1 MPC1 MPZ MRC2 MT1F MT3 MTSS2 MTTP MYBL2 MYORG NACC2 NADK2 NCAN NCAPG NCKAP5 NDNF NDP NDRG2 NES NFATC2 NFIA NFIB NFIX NKAIN4 NKX2-2 NLGN4X NOTCH1 NOTCH2 NPAS3 NPTXR NRARP NSMF NTRK2 NTRK3 NUF2 NUSAP1 OBSL1 ODAD1 OMG OPHN1 OSBPL6 PARD3B PAX3 PAX7 PBK PBXIP1 PCDH1 PDE1C PDE4C PDLIM3 PDLIM5 PDPN PEA15 PEAK1 PHGDH PHYHIPL PIAS2 PIF1 PLCD3 PLIN3 PLP1 PLPP3 PMP2 PMP22 PON2 POU3F2 POU6F1 PRDM13 PREX1 PRKD3 PTCH1 PTF1A PTN PTPRZ1 PXDC1 QDPR QKI RABL6 RACGAP1 RANBP3L RASSF2 RBMS2 REST RFTN2 RFX4 RGMA RIDA RIPOR2 ROBO3 RSPH4A RTKN2 SALL1 SALL3 SCD SCD5 SCN1A SCUBE2 SDC3 SEL1L3 SELENOP SEMA6A SENP3 SERINC5 SERPINE2 SERPINH1 SESN3 SEZ6L SFRP2 SGO1 SGO2 SHISA3 SLC1A2 SLC1A3 SLC25A18 SLC39A12 SLC4A4 SLC6A9 SLC7A11 SLFN13 SLITRK2 SMOC1 SNCAIP SOX1 SOX2 SOX21 SOX5 SOX8 SOX9 SPAG1 SPAG17 SPARCL1 SPATA6 SPECC1 SPMIP6 SPRED1 SPRY2 SRGAP3 SRI STK33 STON2 TACC3 TAF1C TAOK3 TCERG1L TCF4 TCF7L2 TF TGIF2 TIMP3 TIMP4 TMT1A TNC TNFRSF11B TNK2 TNRC18 TNS1 TPX2 TRIL TRIM59 TSC22D4 TSPAN18 TSPAN7 TTYH1 UBL3 VCAM1 VEPH1 VIM VSTM4 VWA3A WDR93 WFDC1 WFS1 WLS WNT7A WNT7B WSCD1 WWC1 XRCC3 XYLT1 YAP1 YBX3 ZBTB2 ZFAND2A ZFP36L1 ZFP36L2 ZMAT1 ZNF682 ZNF83

Column: NIHMS1734801-supplement-1734801_Supp_table.xlsx-5C-RGL2C
Caption: at WiCell confirmed normal karyotype of all donor lines. Donor meta-data are included in **Supplementary Table 1A**
Genes (318): ABHD17A ACBD7 ACSL6 ACSS1 ADAMTS3 ADAMTS6 ADCYAP1R1 ADGRB1 ADGRB3 ADGRG1 AFF1 ALDH9A1 ANOS1 ANXA5 APBA1 AQP4 ARAP2 ARC ARHGAP42 ARHGEF4 ARHGEF6 ATP13A4 ATP1B1 ATP1B2 ATP2B2 BCAN BIRC5 C1orf21 C21orf58 C22orf15 C2orf72 C6orf118 CA12 CCDC39 CCDC8 CD44 CD82 CDCA5 CDH13 CENPF CENPK CENPN CEP126 CFAP44 CHKA CHST3 CHST6 COL27A1 COL2A1 COL9A3 CPNE5 CREB5 CRTAP CSGALNACT1 CSMD1 CSMD2 CSMD3 CSPG5 CST3 CTNNA3 CTNND2 CYP26B1 DBI DCLK1 DCLK2 DHFR DHX32 DNAAF3 DNAH6 DNAH7 DNER DOCK1 DPF3 DPP6 DPP7 DRC11 DTNA EDNRB EEPD1 EFHD2 EGFR EGLN3 EGR1 ELN EPCIP EPHA3 ERBB3 ERF ETV1 ETV4 ETV5 F3 FABP5 FABP7 FAM181B FAM81A FAM89A FANCB FANCI FBLN2 FGFBP3 FGFR3 FOXL2 FOXM1 FUT9 GABBR2 GATM GDPD2 GINS1 GLTP GMPR GNG12 GNG7 GPM6A GPM6B GRAMD1C GRIA1 GRID2 GRIP2 GRM3 GRM5 HAPLN3 HAS2 HBA1 HBA2 HBG1 HBG2 HEPACAM HEPN1 HES1 HES5 HRH1 HTRA1 IER3IP1 IFI44L IGFBP2 IGSF9B ILDR2 INKA2 IRX1 ITGAV ITGB5 ITGB8 ITPKB ITPR2 JPH3 KANK1 KAT2B KCND2 KCNE5 KCNIP1 KCNJ1 KCNQ2 KLRC2 KRT17 LAMA1 LAMB2 LFNG LHFPL3 LIFR LIMA1 LITAF LIX1 LMCD1 LRATD2 LRFN5 LRIG1 LRP1 LRP1B LRRC17 LRRC4B LUZP2 LYPD1 MAP3K1 MAPK14 MCM5 MDGA2 METRN MGST1 MLC1 MNS1 MORN5 MPC1 MRC2 MT1X MT2A MT3 MYBL2 MYLK MYORG NAV1 NCAN NCDN NDP NDRG2 NEK11 NEK6 NES NFATC2 NFIA NFIX NKAIN4 NKX2-2 NLGN4Y NOL7 NOTCH1 NPNT NRXN1 NSRP1 NUSAP1 OLIG2 OMG OPCML OPRM1 OSBPL6 PACRG PBK PCDH17 PCDH7 PCDHGC4 PDE1C PDE7B PDLIM3 PDPN PEA15 PHGDH PI15 PIEZO2 PIK3CB PKMYT1 PLAT PLEKHH2 PLLP PLPP3 PLTP PMP2 PMP22 PNOC PON2 PREX1 PRKCA PSAT1 PTCH1 PTN PTPRE PTPRT PTPRZ1 QKI RAB13 RAB31 RAB9A RACGAP1 RASSF2 RAVER1 RELN RFC3 RHOJ RIT2 RPE65 SCAMP2 SCD5 SCG3 SCHIP1 SCN1A SCRG1 SCUBE2 SDC3 SEC14L2 SERPINE2 SGO2 SH3D19 SHISA3 SKA3 SLC1A2 SLC1A3 SLC25A18 SLC4A4 SLC6A1 SLC6A9 SLC7A11 SLITRK2 SMOC1 SMYD3 SOX2 SOX8 SOX9 SPAG17 SPARCL1 SPATA6 SPEF1 SPMIP6 SPRED1 SPRY1 SPRY2 SPRY4 TAGLN2 TAOK3 TEKT1 THSD4 THUMPD2 TIMP4 TMBIM1 TMEM232 TMEM255A TMT1A TNC TNFRSF1A TRIB2 TRIM67 TSC22D4 TTYH1 UHRF1 VWA3A VXN WFDC1 WSCD1 ZNF474 ZWINT

Column: NIHMS1734801-supplement-1734801_Supp_table.xlsx-5C-RGL3
Caption: at WiCell confirmed normal karyotype of all donor lines. Donor meta-data are included in **Supplementary Table 1A**
Genes (556): ABCA8 ACSS1 ACVR1 ADAM9 ADCY2 ADCYAP1R1 ADGRB2 ADGRV1 AFF2 AGA AGBL2 AGT AHNAK ALCAM ALDH6A1 ALDH9A1 ANKRD9 ANO2 ANTXR1 ANXA1 ANXA2 ANXA5 ANXA6 APLP2 APPL2 AQP4 ARAP2 ARHGAP24 ARHGAP5 ARHGEF26 ARHGEF28 ARL6IP5 ARMC3 ARX ATF3 ATOSA ATP1A2 ATP1B2 ATP2B2 ATXN1 B3GNT2 B4GALT6 BCAN BCHE BCO2 BMP1 BNC2 BOC C12orf75 C12orf76 C1orf226 C2orf72 C6orf118 C6orf89 C8orf34 CACNG4 CADM3 CALU CAST CATIP CCDC146 CCDC17 CCDC39 CCDC8 CCN1 CCN2 CD19 CD36 CD44 CD47 CDH13 CDH4 CDK2AP1 CDO1 CELSR1 CEP126 CERKL CETN2 CFAP107 CFAP126 CFAP144 CFAP210 CFAP276 CFAP299 CFAP44 CFAP45 CFAP47 CFAP52 CFAP77 CFAP90 CFC1 CHPF CHST3 CHST6 CIMAP1B CIMAP3 CLU CLXN CMTM4 CMTM8 CNMD CNPY4 CNTN4 COBL COL18A1 COL27A1 COL4A5 COL6A1 COL8A1 COLEC12 CORIN CPEB2 CPNE8 CPQ CPXM2 CRB1 CRB2 CREB5 CRIM1 CRIP1 CRISPLD1 CRYAB CRYZ CSGALNACT1 CSPG5 CTNNA3 CTSC DAG1 DAPK1 DCDC1 DCDC2 DCLK1 DCN DDAH1 DENND2B DHRS3 DIPK2A DIRAS2 DKK3 DNAAF3 DNAH6 DNAH7 DNAJB13 DNAJB4 DNALI1 DPP6 DPP7 DRC11 DRC9 DSC2 DSC3 DSG2 DST DTHD1 DTNA DTX4 DYNLT5 ECHDC2 EDNRB EEPD1 EFCAB14 EFCC1 EFEMP1 EFEMP2 EFHC2 EFNB3 EGLN3 EGR1 EID2B ENKUR ENPP2 EPB41L3 EPCIP EPHA3 ERF ETFRF1 EVA1C EVI5 EZR F5 FADS2 FAH FAT1 FAT2 FAT3 FBLN5 FBXL7 FGF1 FGFR3 FIBIN FJX1 FLNC FLRT3 FMNL2 FNDC3B FOS FOXA1 FOXJ1 FOXP2 FREM2 FSTL1 FZD1 FZD3 GALC GALNT15 GALNT3 GAREM2 GASK1B GATM GCA GDPD2 GET1 GJA1 GLB1 GLIS3 GNA12 GNG12 GPC4 GPM6B GPR155 GPRC5C GRIA1 GRIN2A H2AC6 HAPLN1 HAS2 HBA1 HBA2 HBG1 HBG2 HDAC4 HEATR5A HEPACAM HEPN1 HES1 HES4 HES5 HEY1 HK2 HNRNPCL3 HS3ST1 HS3ST4 HSDL2 HSPB1 HTRA1 HYDIN ID3 ID4 IFI27L2 IFI35 IFT57 IFT88 IGFBP2 IGFBP5 IL33 INHBB IQGAP2 IRS1 ITGA6 ITGB5 ITGB8 ITIH5 ITM2C ITPKB ITPRID2 ITSN1 JAM2 JUN KCNAB1 KCNE5 KCNG1 KCNIP1 KCNK2 KCNMA1 KCNMB1 KCNMB4 KCNN3 KCTD12 KIF5C KIF9 KIFC2 KIRREL3 KLF15 KLF9 KLHDC8B KLHL32 LAMB2 LAMP1 LANCL2 LCA5 LDLRAD4 LGALS3BP LGI3 LIFR LIMCH1 LIPA LIPG LITAF LIX1 LIX1L LMBRD1 LMCD1 LPAR4 LPL LRIG1 LRP1 LRP1B LRP2 LRP2BP LRRC17 LRRIQ1 LRRK2 LRRN2 LRRN3 LYPLAL1 LZTFL1 MAGI2 MAGT1 MAMDC2 MAN2A2 MAOA MAP3K5 MAP7 MBP MEMO1 MEST METRN MFRP MGST1 MKX MLC1 MLF1 MMRN1 MNS1 MORN2 MORN5 MPDZ MRC2 MRPL57 MT3 MTSS2 MTTP MUC19 MXRA8 NACC2 NADK2 NDFIP1 NDNF NDRG4 NEBL NECTIN3 NEK11 NES NKAIN4 NME5 NMNAT2 NOTCH2 NPC2 NR3C1 NR4A3 NRBP2 NRCAM NRP1 NSMF NTN1 NTRK2 NXPH1 OBSL1 ODAD1 OPN5 OSBPL6 P3H4 P4HA1 PACRG PAM PAPLN PARD3B PBXIP1 PCDHGB4 PDE1C PDE3A PDE8B PDGFC PDLIM3 PDLIM5 PDPN PEA15 PHGDH PLCXD3 PLD3 PLEKHA5 PLEKHH2 PLIN3 PLOD2 PLPP3 PLPPR1 PLTP PMM1 PMP22 PON2 PPIL6 PPP1R14C PPP1R3C PPT1 PRCP PREX1 PRLHR PROM1 PSAP PSAT1 PTPMT1 PXDC1 PYCR2 PYGL QKI RAB9A RAI14 RALGPS2 RANBP3L RERG RERGL RFTN2 RFX4 RGMA RGS6 RHBDD2 RHOJ RIDA RNF13 ROPN1L RPGR RSPH1 RSPH4A RSPH9 RSPO3 RWDD3 RXRG SALL1 SALL2 SAXO4 SCD SCGB1A1 SCN1A SDC2 SERPINB6 SERTM1 SFRP2 SHISA6 SHROOM3 SIPA1L2 SIRT2 SLC15A2 SLC1A3 SLC35G2 SLC38A1 SLC44A1 SLC4A4 SLC6A1 SLC6A9 SLC7A11 SLIT1 SLIT2 SMAD9 SMYD3 SNTG1 SORCS1 SORCS2 SOX2 SOX9 SPAG1 SPAG16 SPAG17 SPAG6 SPARC SPARCL1 SPEF1 SPMIP6 SPOCK1 SPON1 SRGAP3 STAT3 STAT6 STEAP3 STK33 STON1 STON1-GTF2A1L SULF1 SULF2 SUSD5 TACR1 TAGLN2 TBC1D2B TBC1D4 TCIM TEKT1 TF TFF3 TGFB1 THSD4 THSD7A THUMPD2 TIMP2 TIMP3 TIMP4 TMBIM6 TMC5 TMEM132C TMEM18 TMEM231 TMEM232 TMEM47 TMEM59L TMEM63A TMEM9B TNFRSF11B TNFRSF1A TNIK TOM1L2 TPP1 TPPP TPPP3 TRABD2B TRAM2 TRIL TRIM9 TSC22D4 TSHZ2 TSPOAP1 TSTD1 TTC29 TTR TTYH1 TXLNB UBL3 UCP2 VAMP5 VCAM1 VEPH1 VIM VSTM2L VWA3A WFS1 WLS WNT5A WNT7A WWC1 WWTR1 YAP1 YBX3 ZBBX ZFP36L1 ZFP36L2 ZMAT4 ZNF395 ZNF474 ZSCAN1
